Paper: PMC11663916
Gene lists read by software from the paper's tables and supplementary files (Rummagene). Names were converted to human gene symbols, whatever the organism studied; row order is not kept.

Column: Supplementary_file_1.docx-0-Abbreviations
Genes (5): BGN, SLC40A1, SYNM, TNIP1, VTN
